Source: Rummagene, which extracts columns of genes from supplementary tables. Genes are given as human symbols even where the study used another organism, and not in the table's order.

Genes (5): GOSR1, CD81, CD63, TGOLN2, PLIN2
Column: mbio.03314-24-s0001.pdf-4-RAB5

Genes (6): CD63, CD81, RAB5A, GOSR1, PLIN2, TGOLN2
Column: mbio.03314-24-s0001.pdf-5-Unnamed_0

Paper: PMC12077180
